Paper: PMC7131892 (part 21 of 222)
Gene lists read by software from the paper's tables and supplementary files (Rummagene). Names were converted to human gene symbols, whatever the organism studied; row order is not kept.

Column: NIHMS1554664-supplement-Sup_DataSet_5.xlsx-GO_BD-Unnamed_149
Caption: top of the list by performing an incremental enrichment analysis (Methods, see Supplementary Data 4–**5**)  Supplementary Data 5 Gene ontologies of brain disorder risk genes based on cMAGMA
Genes (36): ADRB2, ATG7, ATP1B2, CAMK2N1, CAMK2N2, CHMP2A, CLIP1, COMMD7, EDC3, EOGT, ETS1, GTF3C5, HSP90B1, HYAL1, IL18R1, IL6, INPP5K, ITGB2, KCNAB1, MACF1, MAEL, METTL6, OXSR1, PCMT1, PRSS12, PTGES, RAD9B, SIX2, SKA1, TRMT5, TSHZ2, UBE3A, UBXN2B, VCP, ZDHHC12, ZNF365

Column: NIHMS1554664-supplement-Sup_DataSet_5.xlsx-GO_BD-Unnamed_150
Caption: top of the list by performing an incremental enrichment analysis (Methods, see Supplementary Data 4–**5**)  Supplementary Data 5 Gene ontologies of brain disorder risk genes based on cMAGMA
Genes (36): ADAMTS13, AOAH, APOE, AS3MT, CASP3, CEP95, CKS1B, CTNND2, DACT1, DCLRE1C, DNMT1, ECHS1, FMN2, GABRB1, GBE1, HNF1A, ID2, JCHAIN, METTL25B, NAGS, NEUROD2, NPFFR1, OCSTAMP, POGLUT1, PRKCD, RFNG, SATB1, SCARB2, TDRD6, TFDP2, TMEM129, TNN, TRIM28, VAX1, VIL1, WWP2

Column: NIHMS1554664-supplement-Sup_DataSet_5.xlsx-GO_BD-Unnamed_151
Caption: top of the list by performing an incremental enrichment analysis (Methods, see Supplementary Data 4–**5**)  Supplementary Data 5 Gene ontologies of brain disorder risk genes based on cMAGMA
Genes (34): ADAMTS12, ADORA1, ALCAM, APOC1, ASAP1, BCL2, CDC25A, CSKMT, DAG1, HSPB3, IL10, KAT2B, KLKB1, KRTCAP2, MYO1B, PACSIN3, PCBP3, POMC, PPP3CA, RPP38, SAXO1, SETDB1, SFTPD, SHFL, SOS1, STYXL1, TAF6L, TBX3, TCF7L2, TDRKH, TGFBI, THOC6, TTLL13, ZNF217

Column: NIHMS1554664-supplement-Sup_DataSet_5.xlsx-GO_BD-Unnamed_152
Caption: top of the list by performing an incremental enrichment analysis (Methods, see Supplementary Data 4–**5**)  Supplementary Data 5 Gene ontologies of brain disorder risk genes based on cMAGMA
Genes (35): ASCL2, CCDC3, CEBPB, CXCL8, EHF, EPO, FXN, GABARAP, GPD2, GRIA1, KCNIP3, KIF5A, KLF4, KRAS, MAPK8IP3, MEX3B, MTERF1, MYO5C, NFASC, NSUN6, PAN3, PPP1CA, PSMC3, RICTOR, RPA1, RPL22, SAA1, SMYD2, STT3B, TAGLN, TGM4, TRAF3, TRIM25, TTLL3, WNT4

Column: NIHMS1554664-supplement-Sup_DataSet_5.xlsx-GO_BD-Unnamed_153
Caption: top of the list by performing an incremental enrichment analysis (Methods, see Supplementary Data 4–**5**)  Supplementary Data 5 Gene ontologies of brain disorder risk genes based on cMAGMA
Genes (35): ADAM17, ADRM1, AMPD3, ANKRD2, ARIH1, ARNT2, CABP1, DUOXA1, EIF4ENIF1, GCG, GON4L, H3-3B, HSPB2, INMT, JPH2, MPST, NEURL1B, PARP1, PELO, PRSS37, RPN1, SEPTIN7, TFCP2, TFCP2L1, TLR4, TMOD2, TOP2A, UCN, VCAM1, WFIKKN2, WHAMM, ZDHHC3, ZFP90, ZNF622, ZNF804A

Column: NIHMS1554664-supplement-Sup_DataSet_5.xlsx-GO_BD-Unnamed_154
Caption: top of the list by performing an incremental enrichment analysis (Methods, see Supplementary Data 4–**5**)  Supplementary Data 5 Gene ontologies of brain disorder risk genes based on cMAGMA
Genes (35): ACSM4, BSN, CALD1, CAMKMT, CCN3, CTNNBIP1, ENPP3, ESRRA, FHL2, FZD4, GMFG, GRHL1, HSF1, HSPA4, IL15, KMT2B, LDLRAP1, LEPR, MKX, MOGS, NKX2-8, PLK1, PMPCA, SMN1, SNED1, SOCS1, SPRED1, TCF12, TERF2, TIAM1, TNNI3, TRIM21, TST, ZDHHC19, ZFP36L2

Column: NIHMS1554664-supplement-Sup_DataSet_5.xlsx-GO_BD-Unnamed_155
Caption: top of the list by performing an incremental enrichment analysis (Methods, see Supplementary Data 4–**5**)  Supplementary Data 5 Gene ontologies of brain disorder risk genes based on cMAGMA
Genes (34): ACTN4, ATF2, AURKB, AVPR1A, BABAM2, CASP7, CD2, CLASP2, CTF1, EIF2AK3, FBXO22, GALNT10, GALNT3, GIPC1, HMG20A, IL33, MAP3K19, MAPT, MARS2, METTL21A, MRPS12, MYO1E, NAA15, PCNA, PID1, PRSS12, PSME3, SKIL, SMARCC1, SNAI3, SPTBN2, TRIM5, TSEN2, WDR36

Column: NIHMS1554664-supplement-Sup_DataSet_5.xlsx-GO_BD-Unnamed_156
Caption: top of the list by performing an incremental enrichment analysis (Methods, see Supplementary Data 4–**5**)  Supplementary Data 5 Gene ontologies of brain disorder risk genes based on cMAGMA
Genes (34): ADAMTS9, AKAP6, ARPC1B, ARPC4-TTLL3, BAG5, BCL9, CD1D, DCTN4, ELOVL7, EME1, FZD8, HCN1, HNF1A, HSPA6, IGFBP5, INPP5K, ISCA2, IVD, LLGL1, MX1, MYC, MYT1L, NANOS3, NTRK3, OTULIN, PLA2G2D, RAX2, RILP, RIN1, TLR2, TRMT10A, VAPB, VCP, ZFPM1

Column: NIHMS1554664-supplement-Sup_DataSet_5.xlsx-GO_BD-Unnamed_157
Caption: top of the list by performing an incremental enrichment analysis (Methods, see Supplementary Data 4–**5**)  Supplementary Data 5 Gene ontologies of brain disorder risk genes based on cMAGMA
Genes (34): ANKRD17, BAG4, CASP1, CD1A, CR2, DDB1, DNAJB1, DPYSL5, FDXACB1, FRS2, GREM2, HGSNAT, HOMER1, ITGA2, KMT5C, LARGE2, LRRFIP1, LSP1, METTL14, MITF, MOV10, MRPL34, NANOS2, NEU2, NPAS4, NRXN1, P2RX4, PRRX1, RET, SEC11C, SEZ6L2, SH3GL3, TFAP2A, YIF1A

Column: NIHMS1554664-supplement-Sup_DataSet_5.xlsx-GO_BD-Unnamed_158
Caption: top of the list by performing an incremental enrichment analysis (Methods, see Supplementary Data 4–**5**)  Supplementary Data 5 Gene ontologies of brain disorder risk genes based on cMAGMA
Genes (34): ADIPOQ, AHNAK, ATG4B, B4GALNT2, CASP5, CD1C, CD36, CD46, CNOT8, DDIT3, DLC1, DYDC2, DYNC1I1, FOXD3, IRF4, KATNB1, KCNC2, LSM1, NDUFA10, NR1D2, POLG2, PRKAG1, PRKCB, RAF1, SCG5, SETD7, ST3GAL5, TAF10, TDRD7, TNFRSF14, TNNT3, UCHL1, VPS4A, WDR77

Column: NIHMS1554664-supplement-Sup_DataSet_5.xlsx-GO_BD-Unnamed_159
Caption: top of the list by performing an incremental enrichment analysis (Methods, see Supplementary Data 4–**5**)  Supplementary Data 5 Gene ontologies of brain disorder risk genes based on cMAGMA
Genes (33): ADAM9, APCS, ARMC7, BHMT, CD1B, CDK5, CHST10, CKB, CRK, CTDSP2, CYP19A1, FOSL1, GAS6, GATC, GCM1, GOLGA2, GON4L, HMHB1, KCNA2, MEN1, MOGAT2, MRAP2, PDLIM4, PIWIL2, POP5, RGMA, SORBS2, SSH2, STARD9, TATDN2, TBC1D14, TNFSF4, ZNF239

Column: NIHMS1554664-supplement-Sup_DataSet_5.xlsx-GO_BD-Unnamed_160
Caption: top of the list by performing an incremental enrichment analysis (Methods, see Supplementary Data 4–**5**)  Supplementary Data 5 Gene ontologies of brain disorder risk genes based on cMAGMA
Genes (34): ACSM1, AKT1, ANXA2, ARID5A, ATG4D, CACNB3, CCNB1, CD1E, DAZAP2, DOLPP1, EXOG, FREM1, FTCD, IL1B, KDM5B, LACRT, MAP1LC3C, MTSS2, NLRP7, NR2F1, NRG1, POU2F3, PRKAG3, PRRT2, PTPN2, RARA, SEMA7A, SLC17A8, ST20-MTHFS, STK11, SYT11, TNFRSF13C, UBE2V2, WTAP

Column: NIHMS1554664-supplement-Sup_DataSet_5.xlsx-GO_BD-Unnamed_161
Caption: top of the list by performing an incremental enrichment analysis (Methods, see Supplementary Data 4–**5**)  Supplementary Data 5 Gene ontologies of brain disorder risk genes based on cMAGMA
Genes (34): AARSD1, ADAMTS13, BOK, CARF, CARM1, CDC73, CFAP157, CREB1, CX3CR1, DCPH1, DFFA, ETV4, GLYATL1, GPR55, IL21, KIT, KLK6, LLGL1, MMP24, MTRFR, MVD, NRXN1, PASK, PCSK9, PRKD1, RCOR3, RIN2, SACK1B, SFTPD, STING1, TOMM40L, TSC1, YTHDF2, ZGPAT

Column: NIHMS1554664-supplement-Sup_DataSet_5.xlsx-GO_BD-Unnamed_162
Caption: top of the list by performing an incremental enrichment analysis (Methods, see Supplementary Data 4–**5**)  Supplementary Data 5 Gene ontologies of brain disorder risk genes based on cMAGMA
Genes (33): ACSS2, ACTR10, ANKLE1, ARHGEF11, CDCA8, CNOT7, DMBX1, EDNRB, EPB42, ERN1, HSF1, KCNAB1, KLK13, KTN1, MEPCE, MGAT5B, MRAS, MYB, NPR2, PRDM5, PROX1, PTK2, PTPRF, RACGAP1, RB1, SLC25A12, SOX11, SPINK5, STAT3, TH, TNFSF13, VWA2, ZFP91

Column: NIHMS1554664-supplement-Sup_DataSet_5.xlsx-GO_BD-Unnamed_163
Caption: top of the list by performing an incremental enrichment analysis (Methods, see Supplementary Data 4–**5**)  Supplementary Data 5 Gene ontologies of brain disorder risk genes based on cMAGMA
Genes (33): APC, ARID1A, AZGP1, BARHL2, CALR, CASP9, CD180, DDN, DUOXA1, ETV6, FADD, GBP2, GFRAL, GRM5, HES5, ITGB2, JAM3, KIF26B, LANCL2, LCT, LONRF2, MCCC2, MGAT2, NLGN1, NSD3, PAXBP1, PRKN, RAC1, SLC46A2, TGM6, TOP1, TSPAN8, ZFPM1

Column: NIHMS1554664-supplement-Sup_DataSet_5.xlsx-GO_BD-Unnamed_164
Caption: top of the list by performing an incremental enrichment analysis (Methods, see Supplementary Data 4–**5**)  Supplementary Data 5 Gene ontologies of brain disorder risk genes based on cMAGMA
Genes (33): AEBP2, ALOX5AP, AMIGO1, ATF6, BHLHA15, CERS2, COG7, CPSF4, CTNND2, CXCL17, DHX30, DUOXA2, EPS15L1, FLOT2, FOXS1, GIGYF2, GPR68, HJV, IFIT1, IL6, ILK, LEPR, NAT16, ORC3, PRDM14, PTH1R, PTK2, PTPN22, RNF139, S100A9, S100B, VCAM1, ZBTB14

Column: NIHMS1554664-supplement-Sup_DataSet_5.xlsx-GO_BD-Unnamed_165
Caption: top of the list by performing an incremental enrichment analysis (Methods, see Supplementary Data 4–**5**)  Supplementary Data 5 Gene ontologies of brain disorder risk genes based on cMAGMA
Genes (33): ACAA2, ACADM, ADCYAP1, AGAP3, AIDA, ALCAM, ATXN2, CIB2, CLASP2, CLDN1, CREB1, DLX1, GREM1, HINT1, HMGB1, JDP2, LMNA, MACF1, MAML1, MRPL35, MTSS2, NAT10, NKX2-3, NRIP1, NTMT1, POLR3K, RSAD2, SIAH2, SOCS5, TET2, TMEM208, YOD1, ZNF536

Column: NIHMS1554664-supplement-Sup_DataSet_5.xlsx-GO_BD-Unnamed_166
Caption: top of the list by performing an incremental enrichment analysis (Methods, see Supplementary Data 4–**5**)  Supplementary Data 5 Gene ontologies of brain disorder risk genes based on cMAGMA
Genes (33): AP2M1, CCDC126, CNTN2, CNTN4, COQ3, CREB3L2, DCTN4, DDN, DYNC1LI2, GGT6, HIPK1, IFNA6, IL1RN, IL2RA, KIF15, KLF7, LARS1, MAML1, MEIOB, MTA2, PAICS, PPARA, PTEN, SARNP, SMAD3, SREBF2, ST6GALNAC5, STK39, TCF12, TNFRSF11A, TSPAN5, YWHAG, ZNF804A

Column: NIHMS1554664-supplement-Sup_DataSet_5.xlsx-GO_BD-Unnamed_167
Caption: top of the list by performing an incremental enrichment analysis (Methods, see Supplementary Data 4–**5**)  Supplementary Data 5 Gene ontologies of brain disorder risk genes based on cMAGMA
Genes (33): AIM2, B3GALNT1, BRD4, CCNB1, CTBS, DAPK3, DSCC1, EEF1AKMT1, GOLGA4, GRSF1, IFNA8, KCND3, KDR, KLF12, LRRK2, MAP9, MTOR, MXD3, MYH8, NOL9, NPHS1, PCSK9, PLAG1, PUM1, PURA, SMN2, SOAT2, SOCS5, SRPRA, SSTR5, TLR4, TRIB1, ZFHX3

Column: NIHMS1554664-supplement-Sup_DataSet_5.xlsx-GO_BD-Unnamed_168
Caption: top of the list by performing an incremental enrichment analysis (Methods, see Supplementary Data 4–**5**)  Supplementary Data 5 Gene ontologies of brain disorder risk genes based on cMAGMA
Genes (33): ATPSCKMT, BOLA2B, CDC42EP1, CTNNB1, DCTN3, ERCC3, ERCC6, FEM1A, GALE, HSF1, IRF8, KIF27, LAMP1, MAP6, MUC15, MYH10, NDN, NEXN, PGAM1, PLK2, PRCP, RIDA, SCRT2, SNX33, SRC, TM2D1, TMEM68, TNFSF11, TRIM32, TRIM71, TUT4, VAV3, ZC3H12A

Column: NIHMS1554664-supplement-Sup_DataSet_5.xlsx-GO_BD-Unnamed_169
Caption: top of the list by performing an incremental enrichment analysis (Methods, see Supplementary Data 4–**5**)  Supplementary Data 5 Gene ontologies of brain disorder risk genes based on cMAGMA
Genes (33): APP, ASCL2, BCL2L1, CAMP, COL3A1, CPEB1, DOCK2, EGR1, ERAL1, ESRRB, ETV3L, FBXO38, FGG, GPHN, HAVCR2, IGSF8, IRGM, KNL1, MPRIP, MYO1B, MYOCD, PEX19, PLAAT5, PLK3, PRKN, RFNG, RPP14, RTN4RL1, SLC2A1, STRBP, STYX, SUV39H2, YAP1

Column: NIHMS1554664-supplement-Sup_DataSet_5.xlsx-GO_BD-Unnamed_170
Caption: top of the list by performing an incremental enrichment analysis (Methods, see Supplementary Data 4–**5**)  Supplementary Data 5 Gene ontologies of brain disorder risk genes based on cMAGMA
Genes (33): ADAM9, ADCY3, B4GALT2, CARD16, CCKAR, CENPO, DAP3, DDX4, DNASE1L3, DYNLT1, EML5, F2RL1, FBXW8, FGA, MUC17, MYBPC3, MYBPH, NECTIN2, NLRP12, OASL, PAFAH1B2, POU3F2, PTK2B, PTPN1, QARS1, RIN1, SUPT7L, TLR9, TP53, TSTD1, VANGL2, ZNF350, ZPBP2

Column: NIHMS1554664-supplement-Sup_DataSet_5.xlsx-GO_BD-Unnamed_171
Caption: top of the list by performing an incremental enrichment analysis (Methods, see Supplementary Data 4–**5**)  Supplementary Data 5 Gene ontologies of brain disorder risk genes based on cMAGMA
Genes (32): ABRAXAS2, ADGRB3, AFDN, AKR1A1, APBB2, ASZ1, CD36, CD80, CSNK1E, DMGDH, DNA2, ERO1A, FGB, FOXK2, FZD4, LRRC4C, LYN, MAGEF1, MCRIP1, MUC3A, MXI1, MYO18B, NF2, NPNT, RBP4, RFX6, RHOD, SGCB, SIGLEC10, TNFRSF11B, ZC3H12A, ZCCHC4

Column: NIHMS1554664-supplement-Sup_DataSet_5.xlsx-GO_BD-Unnamed_172
Caption: top of the list by performing an incremental enrichment analysis (Methods, see Supplementary Data 4–**5**)  Supplementary Data 5 Gene ontologies of brain disorder risk genes based on cMAGMA
Genes (32): A4GNT, ACTN4, ACTR3B, AGAP2, ARIH2, B3GNT2, BARD1, C3AR1, CEP295, CFHR1, CKS1B, CNIH2, CPT1C, CXXC1, DGLUCY, ENY2, FLT3, GET3, GPER1, INS, LRPAP1, MIXL1, PATL2, RFC4, SHTN1, SRPK2, SSB, TBX6, THBS3, XCL1, XIRP2, ZNF750

Column: NIHMS1554664-supplement-Sup_DataSet_5.xlsx-GO_BD-Unnamed_173
Caption: top of the list by performing an incremental enrichment analysis (Methods, see Supplementary Data 4–**5**)  Supplementary Data 5 Gene ontologies of brain disorder risk genes based on cMAGMA
Genes (31): ADCY6, AGPAT2, APOBEC3G, CENPE, DCSTAMP, DIXDC1, EXO5, FUT3, GBA1, GFPT1, HDGFL3, ITGA2, ITGB3, KCNJ11, KGD4, LSM1, LY9, MDFIC, MYBPC3, NAA16, NFIC, PAK4, PTK2, RGS8, SLC40A1, SMYD3, SUSD4, TAF12, TMOD4, TREH, TRMT44

Column: NIHMS1554664-supplement-Sup_DataSet_5.xlsx-GO_BD-Unnamed_174
Caption: top of the list by performing an incremental enrichment analysis (Methods, see Supplementary Data 4–**5**)  Supplementary Data 5 Gene ontologies of brain disorder risk genes based on cMAGMA
Genes (30): APOBEC3D, APOD, ATRIP, B4GALT6, BARHL2, BMP10, BNIP3, C1QB, CCNB1, COL2A1, COPS5, CTBP2, DUSP10, DZIP3, FASN, FHOD3, HTR2B, LACRT, LAMA5, LIMS1, MUC1, MUC7, NDEL1, PGGT1B, PRXL2A, RNF20, SYCP3, SYK, THRB, ZFAND2A

Column: NIHMS1554664-supplement-Sup_DataSet_5.xlsx-GO_BD-Unnamed_175
Caption: top of the list by performing an incremental enrichment analysis (Methods, see Supplementary Data 4–**5**)  Supplementary Data 5 Gene ontologies of brain disorder risk genes based on cMAGMA
Genes (30): ACVR1B, ANXA1, ARHGEF16, C1QA, DNAJB2, DPAGT1, EIF4E, ELOVL6, EOMES, ERAP1, HEMK2, HMGB2, HMGCS2, HNRNPA0, HOXA7, ILK, KCNA2, MEX3A, NABP2, ONECUT1, PLK1, POC1B, RACK1, RAD23A, RORC, RXRA, S100A8, STBD1, TRPV1, ZMIZ2

Column: NIHMS1554664-supplement-Sup_DataSet_5.xlsx-GO_BD-Unnamed_176
Caption: top of the list by performing an incremental enrichment analysis (Methods, see Supplementary Data 4–**5**)  Supplementary Data 5 Gene ontologies of brain disorder risk genes based on cMAGMA
Genes (30): AVIL, B3GALT1, BRCA2, CARS2, CASP3, DCTN1, EID1, EPS8L1, ERAP2, ESRRB, GPR17, INHBA, MEIS1, MYO1A, MYO5A, NKX3-1, PRKAG1, PTPRO, RB1, RCE1, RNASEL, SEMA3E, SLC17A8, SOCS4, TADA3, TBC1D4, TCF23, TDRD9, TEAD1, TRIM24

Column: NIHMS1554664-supplement-Sup_DataSet_5.xlsx-GO_BD-Unnamed_177
Caption: top of the list by performing an incremental enrichment analysis (Methods, see Supplementary Data 4–**5**)  Supplementary Data 5 Gene ontologies of brain disorder risk genes based on cMAGMA
Genes (30): A2M, ALG14, ARC, AVPR1A, DBNL, DHX9, FANCD2, FGG, FHOD1, GAS6, GPD1, HEYL, ISCA1, LILRB2, LSM14A, MAP1A, MITF, NEUROG3, OAZ2, PAXIP1, PIF1, PLA2G4B, POLM, PPP1R3C, RDH12, RIT2, SSBP2, TH, WRN, ZDHHC16

Column: NIHMS1554664-supplement-Sup_DataSet_5.xlsx-GO_BD-Unnamed_178
Caption: top of the list by performing an incremental enrichment analysis (Methods, see Supplementary Data 4–**5**)  Supplementary Data 5 Gene ontologies of brain disorder risk genes based on cMAGMA
Genes (29): AGTR1, AUTS2, BBS4, C8G, DAZAP2, DDN, DHX9, ECD, EDNRB, ESCO2, FGA, FUT9, GFAP, GLS2, GOT1, MAPRE2, NCKAP1L, NFIB, NOLC1, NPNT, PAX5, PCF11, PML, RNF41, SFMBT1, SMURF1, SPOCK1, SULT1A3, TANK

Column: NIHMS1554664-supplement-Sup_DataSet_5.xlsx-GO_BD-Unnamed_179
Caption: top of the list by performing an incremental enrichment analysis (Methods, see Supplementary Data 4–**5**)  Supplementary Data 5 Gene ontologies of brain disorder risk genes based on cMAGMA
Genes (28): ABI1, AHSG, AMIGO1, APBB1, BHLHE41, BMS1, CRTC3, CXCL8, DNAJB1, FEZF2, FGB, GDF3, GOLGA2, GRIN3A, IL10, KIF2B, MAFG, MAGEF1, MIS18A, MUCL1, NAT1, NR6A1, PDE1B, PITX2, RNASEL, SERP1, TMEM259, VILL

Column: NIHMS1554664-supplement-Sup_DataSet_5.xlsx-GO_BD-Unnamed_180
Caption: top of the list by performing an incremental enrichment analysis (Methods, see Supplementary Data 4–**5**)  Supplementary Data 5 Gene ontologies of brain disorder risk genes based on cMAGMA
Genes (28): ADGRB1, BATF3, BCL2, CC2D1A, CD19, CDK9, CITED2, CPSF2, DNAJC1, FLNB, FTO, GLT8D2, GRIP1, IFNB1, ITGB3BP, LIMS1, MRPL44, MTOR, MYO5B, NACC2, NFE2, PAXBP1, POFUT3, RGMA, SNCA, STING1, TPP1, ZNF335

Column: NIHMS1554664-supplement-Sup_DataSet_5.xlsx-GO_BD-Unnamed_181
Caption: top of the list by performing an incremental enrichment analysis (Methods, see Supplementary Data 4–**5**)  Supplementary Data 5 Gene ontologies of brain disorder risk genes based on cMAGMA
Genes (28): ARFIP2, BATF3, BTG2, CAV3, CYP27A1, DDX60, DEF8, FAF1, FOXO1, GALR1, GARNL3, GXYLT2, INHA, KIF2C, MBOAT1, MYORG, NPTN, OSMR, PTEN, PTK2B, PYDC1, RAC1, RAG1, STIM1, TNP2, TOP1, TRAK1, ZBTB14

Column: NIHMS1554664-supplement-Sup_DataSet_5.xlsx-GO_BD-Unnamed_182
Caption: top of the list by performing an incremental enrichment analysis (Methods, see Supplementary Data 4–**5**)  Supplementary Data 5 Gene ontologies of brain disorder risk genes based on cMAGMA
Genes (28): B4GALT4, CERS6, CPN2, DBNL, DIS3L, FABP4, GIGYF2, HPSE, KIFC2, MC4R, MRPS9, MSGN1, MXD4, NRG1, NUF2, PLAA, POU2F3, PREX1, PTTG1IP, RAN, SLC8A1, SOCS1, TNFRSF11A, TSC1, TSLP, VEGFB, WDR4, ZNF536

Column: NIHMS1554664-supplement-Sup_DataSet_5.xlsx-GO_BD-Unnamed_183
Caption: top of the list by performing an incremental enrichment analysis (Methods, see Supplementary Data 4–**5**)  Supplementary Data 5 Gene ontologies of brain disorder risk genes based on cMAGMA
Genes (28): ALDH1L2, ANKRD2, CALR, CCDC88B, CLPS, FAF1, FBXO28, INKA1, KIRREL1, KRT8, LRP8, MAPKBP1, MUC13, MYO1G, NCOA3, NUDT21, OMP, PIK3CA, POU4F2, PPIB, PRMT2, RHOD, SLC14A2, SOD1, SOX4, SPTLC3, TNIP1, TOP1

Column: NIHMS1554664-supplement-Sup_DataSet_5.xlsx-GO_BD-Unnamed_184
Caption: top of the list by performing an incremental enrichment analysis (Methods, see Supplementary Data 4–**5**)  Supplementary Data 5 Gene ontologies of brain disorder risk genes based on cMAGMA
Genes (27): ANPEP, ARRB1, AVPR1A, BRAF, CHTOP, CIB2, DAG1, DPY19L1, ENDOG, FASTKD4, GLO1, GTF2B, HAS2, HOOK3, IRS2, LDLRAD3, MPRIP, MYOG, NAA16, OSBP2, PARP1, PLA2G7, POU4F1, PRKN, RORB, TRPM2, USP22

Column: NIHMS1554664-supplement-Sup_DataSet_5.xlsx-GO_BD-Unnamed_185
Caption: top of the list by performing an incremental enrichment analysis (Methods, see Supplementary Data 4–**5**)  Supplementary Data 5 Gene ontologies of brain disorder risk genes based on cMAGMA
Genes (27): ANKS1B, BIN1, CASP1, CCL11, CD244, FRS2, GAS1, HENMT1, HHEX, LCLAT1, MED20, MRPL47, NCK1, NDUFA13, NOD2, PEAK1, POP5, PPM1B, PPP1CC, PRKACB, PSEN2, REEP4, RUNX2, SOX18, TRPC4, TTBK1, XXYLT1

Column: NIHMS1554664-supplement-Sup_DataSet_5.xlsx-GO_BD-Unnamed_186
Caption: top of the list by performing an incremental enrichment analysis (Methods, see Supplementary Data 4–**5**)  Supplementary Data 5 Gene ontologies of brain disorder risk genes based on cMAGMA
Genes (25): CCL19, CHST3, DYNC1LI1, EGFR, FKRP, FPGS, GALNTL6, GFI1, GFRAL, GREM1, ILDR2, ITGAV, JUP, KAT5, MTCL1, NR4A2, PREB, PURA, SOX4, SRP68, SUMO2, SWAP70, TMOD1, TSR1, WNT1

Column: NIHMS1554664-supplement-Sup_DataSet_5.xlsx-GO_BD-Unnamed_187
Caption: top of the list by performing an incremental enrichment analysis (Methods, see Supplementary Data 4–**5**)  Supplementary Data 5 Gene ontologies of brain disorder risk genes based on cMAGMA
Genes (27): ARPC5L, B4GAT1, BACE2, CD34, CEBPA, CEBPG, CENPC, CHRNB2, CTSK, DACT3, DNASE1L2, ECD, FNTA, GSTM4, GTF2F1, GUCA1C, INPP5J, LRRK2, MCPH1, MRPL50, MT1G, NUMB, PARP9, RBM15, RELA, SMAD3, TADA2B

Column: NIHMS1554664-supplement-Sup_DataSet_5.xlsx-GO_BD-Unnamed_188
Caption: top of the list by performing an incremental enrichment analysis (Methods, see Supplementary Data 4–**5**)  Supplementary Data 5 Gene ontologies of brain disorder risk genes based on cMAGMA
Genes (27): ACER2, ACSM6, ALDH1B1, ATG7, C1S, CC2D1B, DDB1, FLG2, FOXD1, FUT1, GPR18, HERC5, IGF2, INKA2, LAMP1, LDHA, LMX1A, MED1, MFHAS1, NHP2, NLN, PARP16, PPIC, RGS14, TDRD5, TMEM63B, TNFRSF10D

Column: NIHMS1554664-supplement-Sup_DataSet_5.xlsx-GO_BD-Unnamed_189
Caption: top of the list by performing an incremental enrichment analysis (Methods, see Supplementary Data 4–**5**)  Supplementary Data 5 Gene ontologies of brain disorder risk genes based on cMAGMA
Genes (26): ADRB2, ARGLU1, BOD1, DDRGK1, DOLK, FAM13A, FAM161A, FLG, GABPA, GLRX5, IRF1, KIF13B, MYO7A, NAA20, NARS2, NKX2-2, NPNT, PDE5A, PFKFB2, PPP1CC, RCC2, RPSA, S100A9, SCGB1A1, TFB2M, TNFRSF10C

Column: NIHMS1554664-supplement-Sup_DataSet_5.xlsx-GO_BD-Unnamed_190
Caption: top of the list by performing an incremental enrichment analysis (Methods, see Supplementary Data 4–**5**)  Supplementary Data 5 Gene ontologies of brain disorder risk genes based on cMAGMA
Genes (26): ALG10B, ANXA1, BMP4, CDCA5, DPY30, EFNA5, EGF, FEN1, GABARAP, GRIN2A, KLF10, MAGI2, MAX, MOGAT1, MRPL15, NPR1, PRPF8, SCARB2, SEMA4C, SERPING1, SMURF1, SPTBN5, STK39, TRIM46, VPS54, ZDHHC24

Column: NIHMS1554664-supplement-Sup_DataSet_5.xlsx-GO_BD-Unnamed_191
Caption: top of the list by performing an incremental enrichment analysis (Methods, see Supplementary Data 4–**5**)  Supplementary Data 5 Gene ontologies of brain disorder risk genes based on cMAGMA
Genes (26): ABCA12, APOD, ATM, B3GALT6, BATF, CSF1, DBT, EOMES, GCOM1, GIT2, HMBOX1, IWS1, LEF1, MRPL1, MTOR, NLGN1, P2RX4, PCK1, PELI3, RACK1, RALY, SHOX2, TMPRSS2, TNFSF9, TPPP, ZDHHC14

Column: NIHMS1554664-supplement-Sup_DataSet_5.xlsx-GO_BD-Unnamed_192
Caption: top of the list by performing an incremental enrichment analysis (Methods, see Supplementary Data 4–**5**)  Supplementary Data 5 Gene ontologies of brain disorder risk genes based on cMAGMA
Genes (26): ACTR2, B3GNT4, BACH1, CD3E, CHST8, CIB1, CNTN2, CSNK1E, GPR37L1, GRTP1, HADHB, KCNAB1, LIPT2, MAP6, MED1, MUC4, NR1D1, PDCD4, PTPN2, PYGO2, RNASE2, SERPINI1, TARBP2, TERF1, TES, TRAPPC4

Column: NIHMS1554664-supplement-Sup_DataSet_5.xlsx-GO_BD-Unnamed_193
Caption: top of the list by performing an incremental enrichment analysis (Methods, see Supplementary Data 4–**5**)  Supplementary Data 5 Gene ontologies of brain disorder risk genes based on cMAGMA
Genes (26): ACTR1A, ATM, B3GNT5, CD14, CEP43, EGFR, FLNB, IL18, IRF3, LRPPRC, NAGK, NF2, PAX1, PRNP, PROS1, RMP64, RNASE3, SPHK1, SSBP3, TNFSF12, TOM1L1, TRPV1, VPS37B, WDR82, WNT10B, ZDHHC21

Column: NIHMS1554664-supplement-Sup_DataSet_5.xlsx-GO_BD-Unnamed_194
Caption: top of the list by performing an incremental enrichment analysis (Methods, see Supplementary Data 4–**5**)  Supplementary Data 5 Gene ontologies of brain disorder risk genes based on cMAGMA
Genes (26): ADAMTS12, BCAM, CEBPA, DNA2, ERG, ERO1A, FUT2, GBA1, GNMT, GPNMB, GPR37, HEYL, IMMP2L, INCENP, IRGM, MYO1H, PCID2, PLAAT3, PML, PRDM14, PRMT9, RNASE6, SGSM2, SMARCA4, TMOD3, ZFPM2

Column: NIHMS1554664-supplement-Sup_DataSet_5.xlsx-GO_BD-Unnamed_195
Caption: top of the list by performing an incremental enrichment analysis (Methods, see Supplementary Data 4–**5**)  Supplementary Data 5 Gene ontologies of brain disorder risk genes based on cMAGMA
Genes (26): ADAM8, ARC, ARHGDIA, BZW2, CCR7, CHEK1, CKAP5, CSMD3, DFFB, ECSCR, ETS2, FSHR, GCNT4, GLO1, IRF8, KANSL2, MYOD1, NOTCH1, PLET1, PPA2, PRDM9, PTCH1, SHARPIN, TWF2, VGLL2, ZDHHC13

Column: NIHMS1554664-supplement-Sup_DataSet_5.xlsx-GO_BD-Unnamed_196
Caption: top of the list by performing an incremental enrichment analysis (Methods, see Supplementary Data 4–**5**)  Supplementary Data 5 Gene ontologies of brain disorder risk genes based on cMAGMA
Genes (25): ADIPOQ, APOD, CDHR1, CLN3, CREB3L1, CSNK2A3, DBNL, DSN1, E2F8, FOS, GOT2, INSR, JAKMIP2, MTOR, MUC20, MVB12A, OTULIN, RRAS, SAMTOR, TBCD, TLNRD1, TSC1, UBB, YARS2, ZDHHC22

Column: NIHMS1554664-supplement-Sup_DataSet_5.xlsx-GO_BD-Unnamed_197
Caption: top of the list by performing an incremental enrichment analysis (Methods, see Supplementary Data 4–**5**)  Supplementary Data 5 Gene ontologies of brain disorder risk genes based on cMAGMA
Genes (25): ACER2, AJAP1, ASTL, BTG2, CAVIN4, CCL13, CIB2, DRD2, EGLN2, ENPP3, ETFBKMT, FOXA2, GRM3, IFITM3, MBOAT4, MYO1D, NCAPD3, PPID, RET, RIPK3, RPTOR, SETMAR, TPM1, VIRMA, ZBTB1

Column: NIHMS1554664-supplement-Sup_DataSet_5.xlsx-GO_BD-Unnamed_198
Caption: top of the list by performing an incremental enrichment analysis (Methods, see Supplementary Data 4–**5**)  Supplementary Data 5 Gene ontologies of brain disorder risk genes based on cMAGMA
Genes (24): AJUBA, B3GNT8, BAG5, BCL11B, C20orf173, CD3E, CENPU, CETN1, CGB5, CIITA, DNMT3L, FCN3, FOXN2, GBP5, GYPC, METTL2B, MMAB, NF1, NMUR1, PCDH15, SEPTIN12, TNFSF15, TSEN34, ZBTB7B

Column: NIHMS1554664-supplement-Sup_DataSet_5.xlsx-GO_BD-Unnamed_199
Caption: top of the list by performing an incremental enrichment analysis (Methods, see Supplementary Data 4–**5**)  Supplementary Data 5 Gene ontologies of brain disorder risk genes based on cMAGMA
Genes (24): ABI1, ACSM5, CHD7, CLSTN1, EXOSC10, FOXO1, GIGYF2, GPATCH11, KDM1B, LHFPL2, LIF, MYLK3, NDEL1, NFIA, NLRP12, NRL, RABGEF1, RCC2, SLC2A4, SRC, ST3GAL3, ST8SIA3, SUOX, XPNPEP3

Column: NIHMS1554664-supplement-Sup_DataSet_5.xlsx-GO_BD-Unnamed_200
Caption: top of the list by performing an incremental enrichment analysis (Methods, see Supplementary Data 4–**5**)  Supplementary Data 5 Gene ontologies of brain disorder risk genes based on cMAGMA
Genes (24): ACSM2A, ADAM8, CBFA2T3, CCDC66, CD55, CDK19, COL13A1, CPEB1, DNAJB9, DPY19L2, ETFA, EVI5L, GAS6, MYO1F, NIBAN2, NR1D1, PRNP, RPS21, SPC25, SPINK7, TRMT10B, ULK4, USP19, ZNF281

Column: NIHMS1554664-supplement-Sup_DataSet_5.xlsx-GO_BD-Unnamed_201
Caption: top of the list by performing an incremental enrichment analysis (Methods, see Supplementary Data 4–**5**)  Supplementary Data 5 Gene ontologies of brain disorder risk genes based on cMAGMA
Genes (24): ACTN4, ATF3, AZIN2, CYP11A1, DAB2IP, DDI2, GALNT11, GLRA1, GRID2IP, IPPK, ISG20, LRRC17, MAP6D1, MYOM3, NSD1, PIK3AP1, PPIH, PTH, S100A10, SHOX2, SUV39H2, TRAIP, WFIKKN2, ZDHHC23

Column: NIHMS1554664-supplement-Sup_DataSet_5.xlsx-GO_BD-Unnamed_202
Caption: top of the list by performing an incremental enrichment analysis (Methods, see Supplementary Data 4–**5**)  Supplementary Data 5 Gene ontologies of brain disorder risk genes based on cMAGMA
Genes (24): ATP1B1, ATXN1L, C5AR1, CCN3, CIB1, CTTNBP2NL, DCLRE1C, DGAT1, DLL4, DYRK2, FES, HOMER1, JUND, LDB1, MAP2K1, MAPK13, METTL3, MPI, NEUROD1, POLG, POP7, RBM4, THOP1, TNIP1

Column: NIHMS1554664-supplement-Sup_DataSet_5.xlsx-GO_BD-Unnamed_203
Caption: top of the list by performing an incremental enrichment analysis (Methods, see Supplementary Data 4–**5**)  Supplementary Data 5 Gene ontologies of brain disorder risk genes based on cMAGMA
Genes (24): ABL2, ASPNAT, BMP6, CLP1, CR1L, DPY19L3, DYNLT1, EFNA1, EMP2, EN1, GHRL, GPR22, HELZ2, IDUA, PRKN, RAD17, RGS5, RIPK3, SHISA9, SKA2, TCAP, TP53, TRMT61A, UBAP2

Column: NIHMS1554664-supplement-Sup_DataSet_5.xlsx-GO_BD-Unnamed_204
Caption: top of the list by performing an incremental enrichment analysis (Methods, see Supplementary Data 4–**5**)  Supplementary Data 5 Gene ontologies of brain disorder risk genes based on cMAGMA
Genes (24): ATP2A2, C2CD2L, C8A, CASD1, CENPH, CEP57L1, CGN, DPM3, ERO1A, FOXJ1, GATAD2A, GPAT2, ITGA1, LPCAT1, MSX1, POMZP3, PTK2, RAD9A, RGS16, SIRT3, TAF4, TLN1, TUBB3, ZFP36L1

Column: NIHMS1554664-supplement-Sup_DataSet_5.xlsx-GO_BD-Unnamed_205
Caption: top of the list by performing an incremental enrichment analysis (Methods, see Supplementary Data 4–**5**)  Supplementary Data 5 Gene ontologies of brain disorder risk genes based on cMAGMA
Genes (23): ASPH, ATF4, B3GNT3, CALM2, CBFA2T3, EDARADD, FCER1G, HESX1, KMT2D, LVRN, MUS81, MX2, NR1D2, SDCBP, SOD1, STOM, STRC, SYCP2L, TPM3, TRIM28, UBASH3B, ZDHHC17, ZEB2

Column: NIHMS1554664-supplement-Sup_DataSet_5.xlsx-GO_BD-Unnamed_206
Caption: top of the list by performing an incremental enrichment analysis (Methods, see Supplementary Data 4–**5**)  Supplementary Data 5 Gene ontologies of brain disorder risk genes based on cMAGMA
Genes (23): ARPP19, C1QC, CARD16, CASQ1, CTNNB1, DCP2, FMN1, GAS2L1, GSN, HAX1, HNRNPU, HYAL3, KCNE1, KLF15, MAP3K10, MCRS1, NLGN1, NPPA, PRKCA, STXBP5L, THBS1, TOMM20, ZBTB46

Column: NIHMS1554664-supplement-Sup_DataSet_5.xlsx-GO_BD-Unnamed_207
Caption: top of the list by performing an incremental enrichment analysis (Methods, see Supplementary Data 4–**5**)  Supplementary Data 5 Gene ontologies of brain disorder risk genes based on cMAGMA
Genes (22): ACTA1, AHCTF1, BASP1, CCDC62, DGKQ, FUT7, HEYL, IHO1, ITGB3, KIF18B, LILRB2, LINGO1, LRRK1, LRSAM1, MPDU1, PCMTD1, PSENEN, PSMB4, TARS2, TLR1, TNFRSF4, ZDHHC11
